Source: Rummagene, which extracts columns of genes from supplementary tables. Genes are given as human symbols even where the study used another organism, and not in the table's order.

Genes (22): ADSL, ARHGAP22, DDR2, DOC2B, HIVEP2, HK1, HTR1E, IGSF11, LHX9, MASP1, MFSD6, NEUROD2, NR4A1, PTK2, RPL29, SREBF1, SYT7, TMSB4X, TRIP4, TTLL7, ZDHHC5, ZNF362
Column: 12864_2024_10653_MOESM1_ESM.xlsx-Table_S3_TN_DEGs-Unnamed_12

Genes (14): ARC, CAMKV, EGR1, FBXO34, FOS, KCNA4, KCNJ13, MFSD6, MIDN, NR4A1, OPRL1, RLBP1, SLC13A1, STK32B
Column: 12864_2024_10653_MOESM1_ESM.xlsx-Table_S4_BNST_DEGs-Unnamed_12

Paper: PMC11308497
